Paper: PMC12075687
Source: Rummagene, which extracts columns of genes from supplementary tables. Genes are given as human symbols even where the study used another organism, and not in the table's order.

Column: 41467_2025_59397_MOESM4_ESM.xlsx-Supplementary_Data_4-gene; 41467_2025_59397_MOESM6_ESM.xlsx-Figure_4a-gene
Genes (28): AKT1 APC AR CCDC142 EGFR ESR1 FBXW7 IDH1 ITK KDM6A KIT KMT2C MAP2K4 MAP3K1 MUC6 NF1 NRBP2 PIK3CA PPARGC1A PTPN13 RB1 SMAD4 SRXN1 STK11 TBX3 TCF7L2 TP53 TTN

Column: 41467_2025_59397_MOESM4_ESM.xlsx-Supplementary_Data_5-gene; 41467_2025_59397_MOESM6_ESM.xlsx-Figure_3b-Effect_sizes_of_putative_associations_in_individual_tumor_types
Genes (13): APC AR EGFR ESR1 FBXW7 KDM6A KIT MAP2K4 PIK3CA SMAD4 STK11 TCF7L2 TP53

Column: 41467_2025_59397_MOESM4_ESM.xlsx-Supplementary_Data_6-gene; 41467_2025_59397_MOESM6_ESM.xlsx-Figure_5d-gene; 41467_2025_59397_MOESM6_ESM.xlsx-SuppFigure_23a-gene
Genes (15): APC ARID1A BRAF CTNNB1 KEAP1 KRAS NIPBL NOTCH1 PIK3CA PTEN RHOA SMAD4 STK11 TP53 VHL

Column: 41467_2025_59397_MOESM6_ESM.xlsx-Figure_3a-gene
Genes (30): AKT1 APC AR CCDC142 EGFR ESR1 FBXW7 IDH1 ITK KDM6A KIT KMT2C MAP2K4 MAP3K1 MUC6 NF1 NRBP2 PIK3CA PPARGC1A PTPN13 RB1 SMAD4 SMARCA4 SRXN1 STK11 TBX3 TCF7L2 TFPT TP53 TTN

Column: 41467_2025_59397_MOESM6_ESM.xlsx-Figure_5c-gene
Genes (728): A1CF ABI1 ABL1 ABL2 ACKR3 ACSL3 ACSL6 ACVR1 ACVR1B ACVR2A AFF1 AFF3 AFF4 AJUBA AKAP9 AKT1 AKT2 AKT3 ALB ALDH2 ALK ANK1 APC APOB APOBEC3B ARHGAP26 ARHGAP35 ARHGAP5 ARHGEF10 ARHGEF10L ARHGEF12 ARID1A ARID1B ARID2 ARID5B ARNT ASPSCR1 ASXL1 ASXL2 ATF1 ATF7IP ATIC ATM ATP1A1 ATR ATXN3 AXIN1 AXIN2 B2M BAP1 BARD1 BAX BAZ1A BCL10 BCL11B BCL2 BCL2L12 BCL3 BCL7A BCL9 BCL9L BCLAF1 BCR BIRC3 BIRC6 BLM BMP5 BMPR1A BRAF BRCA1 BRCA2 BRD3 BRD4 BRD7 BRIP1 BTG1 BTG2 BUB1B CACNA1A CACNA1D CALR CAMTA1 CANT1 CARD11 CARS1 CASP3 CASP8 CASP9 CBFA2T3 CBFB CBL CBLB CBLC CCDC6 CCNB1IP1 CCNC CCND1 CCND2 CCND3 CCNE1 CCR4 CCR7 CD209 CD274 CD28 CD70 CDC73 CDH1 CDH10 CDH11 CDH17 CDK12 CDK4 CDK6 CDKN1A CDKN1B CDKN2A CDKN2C CDX2 CEBPA CEP43 CEP89 CHCHD7 CHD2 CHD3 CHD4 CHD8 CHEK2 CHIC2 CHST11 CIC CIITA CLIP1 CLP1 CLTC CLTCL1 CNBD1 CNBP CNOT3 CNTNAP2 CNTRL COL1A1 COL2A1 COL3A1 COL5A1 CPEB3 CREB1 CREB3L1 CREB3L2 CREB3L3 CREBBP CRNKL1 CRTC1 CRTC3 CSDE1 CSF1R CSF3R CSMD3 CTCF CTNNA2 CTNNB1 CTNND1 CTNND2 CUL1 CUL3 CUX1 CXCR4 CYLD CYP2C8 CYSLTR2 DACH1 DAXX DAZAP1 DCC DCTN1 DDB2 DDIT3 DDR2 DDX10 DDX5 DDX6 DEK DGCR8 DHX9 DICER1 DNAJB1 DNM2 DNMT3A DROSHA EBF1 ECT2L EED EEF2 EGFR EGR3 EIF3E EIF4A2 ELF3 ELK4 ELL ELN EML4 EP300 EPAS1 EPHA2 EPHA3 EPHA7 EPS15 ERBB2 ERBB3 ERBB4 ERC1 ERCC2 ERCC3 ERCC4 ERCC5 ERG ESR1 ETNK1 ETV1 ETV4 ETV5 ETV6 EWSR1 EXT1 EXT2 EZH2 EZR FAM131B FAM135B FANCA FANCC FANCD2 FANCE FANCF FANCG FAS FAT1 FAT3 FAT4 FBLN2 FBXO11 FBXW7 FCRL4 FEN1 FES FEV FGFR1 FGFR2 FGFR3 FGFR4 FH FHIT FIP1L1 FKBP9 FLCN FLI1 FLT3 FLT4 FNBP1 FOXA1 FOXA2 FOXL2 FOXO1 FOXO3 FOXP1 FOXQ1 FOXR1 FSTL3 FUBP1 FUS GABRA6 GAS7 GATA2 GATA3 GLI1 GMPS GNA11 GNA13 GNAQ GNAS GOLGA5 GOPC GPC5 GPS2 GRIN2A GRIN2D GRM3 GTF2I H3C2 HERPUD1 HEY1 HGF HIF1A HIP1 HLA-A HLA-B HLF HMGA1 HMGA2 HNF1A HNRNPA2B1 HOOK3 HOXA11 HOXA13 HOXA9 HOXC11 HOXC13 HOXD11 HOXD13 HRAS HSP90AA1 HSP90AB1 ID3 IDH1 IDH2 IGF2BP2 IKBKB IKZF1 IKZF3 IL2 IL6ST IL7R INPPL1 IRF2 IRF4 IRF6 ISX ITGAV ITK JAK1 JAK2 JAK3 JAZF1 JUN KANSL1 KAT6A KAT6B KAT7 KCNJ5 KDM5A KDR KDSR KEAP1 KEL KIAA1549 KIF1A KIF5B KIT KLF4 KLF5 KLF6 KLK2 KMT2A KMT2B KMT2C KMT2D KNSTRN KRAS KRT222 KTN1 LARP4B LASP1 LATS1 LATS2 LCK LCP1 LEF1 LEMD2 LEPROTL1 LHFPL6 LIFR LMNA LMO1 LMO2 LPP LRIG3 LRP1B LSM14A LYL1 LYN LZTR1 MACC1 MACF1 MAF MAFB MALT1 MAML2 MAP2K1 MAP2K2 MAP2K4 MAP3K1 MAP3K4 MAPK1 MAX MB21D2 MDM2 MDM4 MECOM MEN1 MET MGA MGMT MITF MLF1 MLH1 MLLT1 MLLT10 MLLT11 MLLT3 MLLT6 MN1 MNX1 MPL MRTFA MSH2 MSH3 MSH6 MSI2 MTOR MUC1 MUC16 MUC4 MUC6 MUTYH MYB MYCL MYCN MYD88 MYH11 MYH9 MYO5A MYOD1 N4BP2 NAB2 NACA NBEA NBN NCKIPSD NCOA1 NCOA2 NCOA4 NCOR1 NCOR2 NDRG1 NF1 NF2 NFATC2 NFE2L2 NFIB NFKB2 NFKBIE NIN NIPBL NKX2-1 NOTCH1 NOTCH2 NPM1 NR4A3 NRAS NRG1 NSD1 NT5C2 NTHL1 NTRK1 NTRK3 NUMA1 NUP133 NUP214 NUP93 NUP98 NUTM1 OLIG2 OMD PABPC1 PAFAH1B2 PATZ1 PAX3 PAX5 PAX7 PAX8 PBRM1 PBX1 PCBP1 PCM1 PDCD1LG2 PDE4DIP PDGFB PDGFRA PDGFRB PDS5B PER1 PGR PHOX2B PICALM PIERCE2 PIK3CA PIK3CB PIK3CG PIK3R1 PIK3R2 PLAG1 PLCB4 PLCG1 PLXNB2 PML PMS1 PMS2 POLD1 POLE POLG POLQ POLRMT POT1 POU2AF1 PPARG PPFIBP1 PPM1D PPP2R1A PPP6C PRCC PRDM1 PRDM16 PRDM2 PREX2 PRF1 PRKACA PRKAR1A PRKCB PRPF40B PRRX1 PSIP1 PTCH1 PTEN PTK6 PTMA PTPDC1 PTPN11 PTPN13 PTPN6 PTPRB PTPRC PTPRD PTPRK PTPRT PWWP2A QKI RABEP1 RAC1 RAD17 RAD21 RAF1 RALGDS RANBP2 RAP1GDS1 RARA RASA1 RB1 RBM15 RECQL4 REL RET RFC1 RFWD3 RGPD3 RGS7 RHOA RHOB RHOH RIT1 RMI2 RNF111 RNF213 RNF43 ROBO2 ROS1 RPL5 RPN1 RRAS2 RSPO2 RSPO3 RUNX1 RUNX1T1 RXRA SALL4 SBDS SCAF4 SDC4 SDHA SDHB SDHC SET SETBP1 SETD1B SETD2 SETDB1 SF1 SF3B1 SFPQ SFRP4 SGK1 SH2B3 SH3GL1 SIN3A SIRPA SIX1 SIX2 SKI SLC34A2 SLC45A3 SMAD2 SMAD3 SMAD4 SMARCA4 SMARCB1 SMARCD1 SMARCE1 SMC3 SMO SND1 SNX29 SOS1 SOX17 SOX2 SOX21 SOX9 SPECC1 SPEN SPOP SPTA1 SPTAN1 SRC SRGAP3 SRSF2 SRSF3 SS18 SS18L1 STAG1 STAT3 STAT5B STAT6 STIL STK11 STRN SUFU SUZ12 SYK TAF15 TAL1 TAL2 TBL1XR1 TBX3 TCEA1 TCF12 TCF3 TCF7L2 TCL1A TEC TENT5C TERT TET1 TET2 TFEB TFG TFPT TFRC TGFBR2 TGIF1 THRAP3 TLR4 TLX1 TLX3 TMEM127 TMPRSS2 TNC TNFRSF14 TNFRSF17 TOP1 TP53 TP63 TPM3 TPM4 TPR TRAF3 TRAF7 TRIM24 TRIM27 TRIM33 TRIP11 TRRAP TSC1 TSC2 TSHR TXNIP U2AF1 UBR5 UNCX USP44 USP6 USP8 VAV1 VHL VTI1A WIF1 WNK2 WRN WT1 WWTR1 XPA XPC XPO1 YWHAE ZBTB16 ZBTB20 ZBTB7B ZC3H12A ZCCHC8 ZEB1 ZFHX3 ZMYM2 ZNF133 ZNF331 ZNF384 ZNF429 ZNF479 ZNF521 ZNF750 ZNRF3

Column: 41467_2025_59397_MOESM6_ESM.xlsx-Figure_5e-gene
Genes (5): ARID1A NIPBL NOTCH1 PTEN RHOA
